Paper: PMC12808755
Source: Rummagene, which extracts columns of genes from supplementary tables. Genes are given as human symbols even where the study used another organism, and not in the table's order.

Column: 41467_2025_67584_MOESM3_ESM.xlsx-DM_2_Days_DE_genes_KO_vs_Rescue-external_gene_name; 41467_2025_67584_MOESM3_ESM.xlsx-DM_2_Days_DE_genes_KO_vs_Rescue-GeneID; 41467_2025_67584_MOESM8_ESM.xlsx-Fig_4b-Log2_Fold_change
Genes (49): MYH7B, ISYNA1, TNNC2, SHROOM2, RGS16, EMILIN2, IQANK1, CDKN1C, CHAC1, ACHE, TNNI2, CASS4, TAS1R1, TMEM205, BCAS1, SLC12A7, NEU4, SACK1H, CBFA2T3, ADGRG5, KLHL40, CACNG1, TMEM25, SRL, MYMK, PROB1, KY, IL32, SBK2, SCN4A, GNAT1, RGR, RPS6KL1, TM7SF2, TIE1, SMIM11, KRT5, PLPPR2, SPTB, SEPTIN4, GADL1, GRIP2, CKM, GADD45G, MYH14, EGLN3, KLHL30, FZD9, LTF

Column: 41467_2025_67584_MOESM3_ESM.xlsx-DM_6_Days_DE_genes_KO_vs_Rescue-external_gene_name; 41467_2025_67584_MOESM3_ESM.xlsx-DM_6_Days_DE_genes_KO_vs_Rescue-GeneID
Genes (167): HR, SLC38A5, IL17B, SPAG6, JUP, CTF1, RGPD6, AQP7, PYGM, THRSP, DBP, SLC1A7, KLHL30, COL10A1, RGS14, PYCR1, TUBA8, MYL10, H1-4, CNIH3, MRPL23, ACSS3, MYH14, TCAP, RAB5IF, STRIT1, KCNK3, ACAN, IFIT3, SIGLEC1, NMRK2, GRIP2, FZD9, GPT, PADI2, ZNF385C, PDK2, MYT1L, HSD11B2, NEU4, MYO5B, OMG, MAL, MYADML2, RPTN, TAS1R1, GYG2, SLC24A3, PLCB2, TM7SF2, SRL, MYOZ3, RAB26, APOL5, SLC4A11, PHKG1, CKM, CACNG1, ISYNA1, WNT4, SBK3, MYMK, ADSS1, SLC29A2, PLPPR2, NGEF, NOTUM, GPRC5C, HDDC3, KRT5, ANO5, HSPB6, IQANK1, IFNLR1, EPHB6, KL, ELN, MLXIPL, KLHL38, CDH17, SH3RF2, OAS1, MAFA, RPL3L, DMBT1, NAPRT, DERL3, MYL3, LRRC14B, MYLK3, RD3, PLEKHD1, INMT, H4C15, CKMT2, PROB1, KY, RGPD5, SLC38A3, MX1, SACK1H, PLGLB2, TCEA3, C1QTNF1, HAVCR2, SYT12, CAMK2B, U2AF1, SBK2, LAMB3, CBFA2T3, RPH3AL, CABP7, EXTL1, WDR62, CRTAM, OAS3, AJM1, GNAT1, KCNT1, CRAT, EEF1A2, MYL5, GSDMC, IRAG1, CACNA1H, SACK1E, IFI44L, MYO7A, SELENOW, GPD1, HHATL, IGSF23, TMEM205, G0S2, REEP6, PLCL2, TNNI2, MYOZ1, MYH7B, IGSF22, XIRP2, IL32, EPSTI1, CHCHD10, HES1, MT1X, MYL2, HMCN1, OTOF, PTP4A3, KLHL40, ACTN3, N4BP3, NT5M, POPDC2, NMRAL1, MSRB1, PACSIN3, TNNC2, ASIC4, LTF, CYSLTR1, PGA4, AFMID, PTGIS, OAS2
